Source: Rummagene, which extracts columns of genes from supplementary tables. Genes are given as human symbols even where the study used another organism, and not in the table's order.

Genes (20): CDC5L, CTNNB1, CTSD, PFKM, ME2, ADK, FMR1, HADHA, HIBCH, ENO1, HDAC4, ATRX, ITGA4, EIF4A3, IGF2BP2, CS, ADH5, CCT4, GAPDH, GSS
Column: 13020_2024_1017_MOESM2_ESM.xlsx-Fig3E-node1

Genes (19): FMR1, HADHA, PFKM, CTNNB1, SUPT16H, HIBCH, PMM2, PSMG1, IGF2BP2, ME2, HINT1, ILF2, LAMB1, ENO1, EIF4A3, FIP1L1, GAPDH, GSTO1, HDAC4
Column: 13020_2024_1017_MOESM2_ESM.xlsx-Fig3E-node2

Paper: PMC11452974
